Paper: PMC10898546
Source: Rummagene, which extracts columns of genes from supplementary tables. Genes are given as human symbols even where the study used another organism, and not in the table's order.

Column: mph-46-0096.nxml-TABLE_1-Antigen
Genes (19): ANPEP, CD14, CD19, CD2, CD22, CD33, CD34, CD38, CD4, CD5, CD7, CD8A, CD9, FCGR1A, FUT4, ITGB3, KIT, MME, NCAM1
